Paper: PMC7814643
Source: Rummagene, which extracts columns of genes from supplementary tables. Genes are given as human symbols even where the study used another organism, and not in the table's order.

Column: 13071_2020_Article_4574.nxml--Protein_name
Genes (10): MAPK3, ILF3, MAPK1, IFI44, PAK2, ILF2, GCLC, CTSD, GCLM, STAT5A
